Paper: PMC6218949
Source: Rummagene, which extracts columns of genes from supplementary tables. Genes are given as human symbols even where the study used another organism, and not in the table's order.

Column: NIHMS1508513-supplement-2.xlsx-min_ipond_table_txt-Unnamed_0
Caption: are directly involved in DNA synthesis accumulate similarly on nascent DNA in FANCJ-KO cells (**Table S2**)
Genes (407): ACACA, ACIN1, ACLY, ACTA1, ACTA2, ACTB, ACTC1, ACTG1, ACTG2, ADNP, AHCY, ALDOA, ANP32E, APEX1, API5, ATAD2, BAZ1A, BAZ1B, BCLAF1, BMS1, BOP1, BRIX1, BUB3, CAND1, CBX3, CCAR1, CCT3, CCT4, CCT7, CCT8, CDC5L, CDCA7L, CFL1, CHAF1A, CHAF1B, CHD4, CKB, CLTC, CRNKL1, CSE1L, CSTF3, DAZAP1, DDB1, DDX1, DDX17, DDX18, DDX21, DDX23, DDX27, DDX39A, DDX39B, DDX3X, DDX3Y, DDX46, DDX47, DDX5, DEK, DHX15, DHX9, DIS3, DNAJA1, DNAJC8, DNMT1, DYNC1H1, EBNA1BP2, EEF1A1, EEF1A2, EEF1G, EEF2, EFTUD2, EIF3A, EIF4A1, EIF4A2, EIF4A3, EIF5A, ELAC2, ELAVL1, ENO1, EXOSC10, FANCI, FASN, FBL, FEN1, FTSJ3, FUBP1, FUS, GAPDH, GAR1, GMPS, GNL3, GTF2I, GTF3C3, GTPBP4, H1-10, H1-2, H1-3, H1-4, H2AC1, H2AC11, H2AC12, H2AC14, H2AC18, H2AC20, H2AC21, H2AC25, H2AC4, H2AC6, H2AC7, H2AJ, H2AX, H2AZ1, H2AZ2, H2BC1, H2BC11, H2BC12, H2BC12L, H2BC13, H2BC14, H2BC15, H2BC17, H2BC18, H2BC21, H2BC26, H2BC3, H2BC5, H2BC9, H3-3A, H3-3B, H3-4, H3-7, H3C1, H3C15, H4C1, HCFC1, HEATR1, HELLS, HLTF, HMGB1, HNRNPA0, HNRNPA1, HNRNPA1L2, HNRNPA2B1, HNRNPA3, HNRNPAB, HNRNPC, HNRNPCL1, HNRNPCL2, HNRNPCL3, HNRNPCL4, HNRNPD, HNRNPDL, HNRNPF, HNRNPH1, HNRNPH2, HNRNPH3, HNRNPK, HNRNPL, HNRNPM, HNRNPR, HNRNPU, HNRNPUL1, HP1BP3, HSP90AA1, HSP90AB1, HSPA1A, HSPA1B, HSPA2, HSPA6, HSPA8, IK, ILF2, ILF3, KDM1A, KHDRBS1, KHDRBS2, KHSRP, KIF4A, KPNB1, LBR, LDHA, LDHB, LIG3, LMNA, LMNB1, LMNB2, LRRC59, LUC7L2, LUC7L3, MACROH2A1, MATR3, MCM2, MCM3, MCM4, MCM5, MCM6, MCM7, MDC1, MDN1, MKI67, MSH2, MSH6, MTA2, MTHFD1, MTREX, MYBBP1A, MYH9, NAT10, NOC2L, NOC3L, NOLC1, NONO, NOP2, NOP56, NOP58, NPM1, NSUN2, NUCLEOLIN, NUMA1, NUP155, NUP160, NUP205, NUP93, NVL, PAICS, PARP1, PCBP1, PCBP2, PCBP3, PCNA, PDCD11, PES1, PFN1, PGK1, PHF6, PHGDH, PKM, POLA1, POLE, PPIA, PPP1CA, PPP1CB, PPP1CC, PPP2R1A, PRDX1, PRDX2, PRIM2, PRKDC, PRMT1, PRPF19, PRPF40A, PRPF6, PRPF8, PSIP1, PSPC1, PTBP1, RACK1, RAD21, RAD50, RALY, RAN, RANBP2, RBBP4, RBBP7, RBM12, RBM14, RBM25, RBM26, RBM39, RBM4, RBM4B, RBMX, RBMXL1, RCC1, RCC2, RECQL, RFC1, RFC2, RFC3, RFC4, RFC5, RNF40, RPA1, RPL11, RPL12, RPL13, RPL14, RPL15, RPL18, RPL18A, RPL27A, RPL4, RPL6, RPL7A, RPL8, RPLP0, RPS16, RPS25, RPS27A, RPS4X, RPS5, RPS7, RPS8, RPS9, RRP12, RSL1D1, RUVBL1, RUVBL2, SAFB, SARNP, SART1, SART3, SF3A1, SF3B1, SF3B2, SF3B3, SFN, SFPQ, SMARCA1, SMARCA4, SMARCA5, SMARCAD1, SMC1A, SMC2, SMC3, SMC4, SNRNP200, SNRNP70, SNRPB, SNRPD3, SNRPN, SRRM1, SRRM2, SRRT, SRSF1, SRSF10, SRSF12, SRSF2, SRSF3, SRSF6, SRSF7, SRSF8, SSB, SSRP1, STAG2, STIP1, SUMO1, SUMO2, SUMO3, SUMO4, SUPT16H, SUPT6H, SYMPK, SYNCRIP, TARDBP, TBL3, TCERG1, TCOF1, THOC2, THRAP3, TKT, TMPO, TOP1, TOP2A, TOP2B, TP53, TPR, TRA2A, TRA2B, TRIM28, TRIM33, TUBA1A, TUBA1B, TUBA1C, TUBA3C, TUBA3E, TUBA4A, TUBB, TUBB2A, TUBB2B, TUBB4A, TUBB4B, U2AF1, U2AF2, U2SURP, UBA1, UBA52, UBB, UBC, UBE2M, UBTF, UHRF1, USP39, WDHD1, XPO1, XPO5, XRCC5, XRCC6, YWHAB, YWHAE, YWHAG, YWHAH, YWHAQ, YWHAZ, ZFR, ZNF207, ZNF326, ZNF90
